Paper: PMC8566703
Gene lists read by software from the paper's tables and supplementary files (Rummagene). Names were converted to human gene symbols, whatever the organism studied; row order is not kept.

Column: Table3.docx-0-Ferroptosis_Gene
Caption: Click here for additional data file
Genes (54): ABCC1 AKR1C1 AKR1C2 AKR1C3 ATF4 ATG16L1 ATG3 ATG5 ATG7 AURKA BACH1 BECN1 BRD4 CDKN2A DDIT3 DNAJB6 EIF2S1 ELAVL1 FANCD2 FTL G6PD HELLS HIF1A HMGB1 IREB2 MAFG MAPK1 MAPK3 MAPK8 MAPK9 NCF2 NF2 NQO1 NRAS OTUB1 OXSR1 PGD PIK3CA PML PRDX1 PRKAA1 RRM2 SETD1B SLC1A5 SLC2A1 SLC38A1 SP1 SQSTM1 SRXN1 STMN1 TFRC TXNRD1 VDAC2 YY1AP1
